Gene lists read by software from the paper's tables and supplementary files (Rummagene). Names were converted to human gene symbols, whatever the organism studied; row order is not kept.

Genes (10): ARID1A, BRAF, BRCA1, BRCA2, CDKN2A, IDH1, KRAS, PALB2, SMAD4, TP53
Column: hyad176.nxml-Table_4-Characteristics

Paper: PMC10925851
